Paper: PMC1794554
Gene lists read by software from the paper's tables and supplementary files (Rummagene). Names were converted to human gene symbols, whatever the organism studied; row order is not kept.

Column: gb-2006-7-9-r82.nxml--Name
Caption: supporting microarray expression data for ER regulation, the validation rate was 100%; for the **2**  Validation results on genomic loci containing ERE-like sequences identified by sequencing random ChIP fragment from an ER ChIP libraryNBPF4C1orf21SEC15L2SLC6A6SIAH2SNX24PKIBBTBD9SHBSLC38A1TEX14STK10KIAA1191RASGEF1CSORCS1LOC57149CEACAM6
Genes (63): TRIM25 IL6ST SERPINE1 GAPDH ADORA1 IGFBP4 B4GALT1 ATP13A3 PGR ABCA3 TSPAN13 BBC3 ESR2 GAD2 LY6E PLGLB1 CASP7 CCNG2 CTSW CRKL ELOVL2 SIAH2 DGKZ BCL2 HCFC1R1 TSHB LMCD1 CAPNS2 GREB1 CTSD SCNN1A TFF1 PAFAH1B1 PDZK1 CISH CXCL12 BLVRA GRAMD1A NRIP1 ACTN4 STC2 C5AR2 THBS1 DNAJC1 MKNK2 C3 VEGFA PTGES TXNIP RBBP8 ZNF839 ADCY9 CYP1B1 DLGAP5 AGT FKBPL OLIG3 EN1 PLK2 AREG UGGT1 LTF SH3GL3

Column: gb-2006-7-9-r82.nxml--Nearest_gene
Genes (16): SLC38A1 SHB RASGEF1C SLC6A6 SORCS1 SNX24 STK10 SIAH2 CEACAM6 BTBD9 TEX14 EXOC6B PKIB C1orf21 KIAA1191 NBPF4
